Paper: PMC4136757
Source: Rummagene, which extracts columns of genes from supplementary tables. Genes are given as human symbols even where the study used another organism, and not in the table's order.

Column: v1.xml-Table_1-Gene
Genes (20): PM20D1, GIGYF2, TMEM200A, SMARCC2, BMP2K, PRKG2, IREB2, PRKACG, DIS3L2, CNOT2, PAN2, PTGR3, PIP5K1B, TOX, RPS26, IDE, SCO1, SLC38A6, EXOC6, CDC50B
